Paper: PMC10280841 (part 2 of 2)
Source: Rummagene, which extracts columns of genes from supplementary tables. Genes are given as human symbols even where the study used another organism, and not in the table's order.

Column: 13024_2023_624_MOESM10_ESM.xlsx-Female_KND_rank_list-GeneID
Caption: calculated based on multiple p values derived from module-traits correlation and module-DEG enrichment analyses. LRP**10**  Additional file 10: Supplemental Table 10. The top network drivers of female AD. Candidate genes of the top AD-associated modules in the gene network of the PHG from the female AD subjects in the MSBB cohort and in the gene network of the PFC from the female AD subjects in the ROSMAP cohort. Genes that met any of three selection criteria were selected and further rank-ordered based on the strength of association with AD. The rank order was calculated based on multiple p values calculated from module-trait correlation and module-DEG enrichment analyses with a candidate score which ranges from 0 to 1. Number of the published literature on each specific candidate gene was also shown
Genes (693): A2ML1, AASDHPPT, ABLIM1, ABTB3, ACBD5, ACLY, ACP1, ACSBG2, ACSL3, ACTR3B, ADAM22, ADAM23, ADCY1, ADGRL2, ADO, AGBL4, AGO2, AK6, AKAP11, AKIRIN2, ALDH18A1, AMPH, ANKRD23, AP3M2, AP4S1, APMAP, ARF3, ARHGAP45, ARHGEF10, ARHGEF3, ARHGEF7, ARHGEF9, ARK2N, ARL1, ARL4C, ARL6IP1, ARL6IP5, ARL8B, ARMC8, ARPP19, ARPP21, ASPHD2, ATG5, ATL1, ATP11A, ATP2A2, ATP2B3, ATP6AP1, ATP6AP2, ATP6V1A, ATP6V1B2, ATP6V1C1, ATP6V1E1, ATP9A, ATRN, AXIN1, B4GAT1, BCAP29, BCAS2, BCL11B, BEX4, BLTP3B, BMS1, BRAT1, BTBD10, BTK, BTRC, BZW2, C11orf87, C21orf58, C2CD5, CAB39, CACNA1B, CACNA1E, CACNA1F, CACNA2D1, CACNA2D3, CACNB2, CALM1, CALM2, CALM3, CAMK1D, CAMK4, CAMSAP1, CAND1, CAPS, CARD8, CARHSP1, CASQ1, CATSPERH, CC2D1B, CCDC28A, CCNC, CCND2, CCNDBP1, CCSER1, CD200, CD47, CD83, CDC37L1, CDC40, CDC42, CDC42EP2, CDC42EP4, CDC5L, CDH11, CDK14, CDK5, CEP41, CERS2, CERS6, CFLAR, CGNL1, CHIC1, CHL1, CIMIP6, CIP2A, CKAP5, CKMT1B, CLASP2, CLEC2D, CLTC, CLU, CNNM3, CNRIP1, CNST, CNTN6, COPS3, CPEB1, CPSF6, CREB3L4, CREG2, CS, CSK, CSMD1, CSNK2A1, CSRNP3, CTXN2, CUL1, CUL2, CXXC1, CXorf38, CYRIA, DCAF8, DCDC1, DCLK1, DCTN3, DENND6B, DET1, DIPK2B, DIRAS1, DLG3, DLGAP1, DNAJA2, DNAJC6, DOCK3, DOCK6, DPM1, DRC5, DRGX, DSTN, DYRK1A, DYRK1B, EAF1, ECE1, EEF1E1, EFCAB7, EFHD1, EIF4E3, ELAVL4, ELMOD1, ELOVL4, EPAS1, EPB41L3, EPDR1, EPHB4, EPHX1, EPS8, ERLEC1, ESAM, EYA2, EZR, FAM131A, FAM135B, FAM169A, FAM234B, FAM81A, FARSB, FASTKD2, FBXO28, FEM1B, FERRY3, FGD4, FGF9, FHL1, FIG4, FLNA, FOCAD, FRMD8, FYRD1, FZD3, G3BP2, GABARAPL1, GABBR1, GABBR2, GABRA3, GABRD, GABRG2, GAL3ST1, GALNT11, GALNT15, GALNT17, GALNTL5, GAS7, GATAD2A, GBE1, GCN1, GDPD1, GFPT1, GGA3, GHITM, GJA1, GLOD4, GLRB, GLS, GLS2, GMPS, GNAI2, GNB1, GOT2, GPN1, GPR12, GPR158, GPRASP2, GREM2, GSN, GUCY1A2, GUCY1B1, HAPLN1, HAPLN4, HCCS, HCFC1, HCN1, HDIP1, HEATR5B, HECTD1, HERC5, HIVEP1, HMGCR, HMGCS1, HNRNPH2, HOMER3, HOOK1, HSPA12A, HTD2, HTR5A, IARS1, IDH3A, IKBKB, IMMT, INPP4A, INPP4B, INPP5F, IPO5, IPO9, IRF2BPL, ISCA1, ITFG1, ITGB8, ITPR1, KALRN, KANK3, KAT7, KCNJ10, KCNK3, KCNQ5, KCNS2, KCNV1, KCTD11, KCTD7, KCTD8, KIAA0930, KIAA1586, KIAA1755, KIF21A, KIF3A, KIF7, KIFAP3, KMO, KRAS, LAMA5, LAMB2, LANCL3, LARGE1, LEPROTL1, LIG3, LIME1, LINGO2, LMTK2, LRFN2, LRP10, LRPPRC, LRRC4, LRRC49, LRRC8B, LRRN3, LRTM2, LYPD5, LYSMD4, MAD2L1BP, MAGEH1, MAL2, MAP1LC3B, MAP2, MAP3K9, MAP9, MAPK1, MAPK10, MAPK8, MAPK9, MAT2B, MATR3, MB21D2, MCF2, MCTS1, MDH2, MFSD6, MICALL2, MICU1, MIMS1, MKRN1, MKX, MLEC, MLLT11, MMRN2, MOB3A, MORF4L1, MPC2, MPP1, MPP7, MRPL35, MRPS30, MRPS35, MRS2, MSH2, MSI1, MSN, MTFR1, MTM1, MTMR4, MTMR7, MYO10, MYO1C, MYO5A, NALCN, NAPB, NBEA, NCALD, NCEH1, NCKAP1, NDEL1, NDFIP2, NDRG3, NDST3, NECAP1, NECTIN2, NEK5, NELL2, NETO1, NETO2, NEU1, NFYC, NIBAN2, NIFK, NKRF, NMNAT2, NOLC1, NOVA1, NPM3, NPTN, NRCAM, NRG1, NRIP3, NRSN2, NRXN1, NSF, NSG1, NT5C3A, NUAK1, NUDT4, NUP50, NUS1, OAT, OCIAD1, OCRL, OPCML, OPLAH, OPN3, ORC3, ORC4, OXCT1, OXR1, PACS2, PAFAH1B1, PAK1, PARD3, PARM1, PARN, PARP2, PARVA, PAX6, PBXIP1, PCMT1, PCYOX1L, PDGFRB, PDHX, PDIK1L, PDS5B, PEAR1, PFN2, PGAP4, PGR, PHACTR1, PHF11, PHF19, PIP4K2C, PJA2, PKIA, PLCB1, PLCB3, PLCL2, PLEKHB2, PLPBP, PLPPR4, PLPPR5, PLXNA4, PLXNC1, POLR3K, PPIA, PPP1R11, PPP1R13L, PPP2R2A, PPP2R2B, PPP2R5E, PPP3CB, PPP3R1, PRKAA2, PRKACB, PRKCB, PRKCE, PRKCI, PRKRA, PRMT3, PRPS2, PSIP1, PSMC2, PSMD14, PTBP1, PTGR1, PTP4A1, PTPN3, PTPN4, PTPN5, PTPRN2, PTS, PTTG1IP, PXN, QTMAN, R3HDM1, RAB12, RAB1A, RAB22A, RAB3C, RAB6A, RAB7A, RAD23B, RAE1, RANBP9, RANGRF, RAP1GDS1, RAP2A, RASGEF1B, RASSF4, RBFOX2, RBM18, RCAN2, RCHY1, REEP1, REEP5, REPS2, RFK, RGS6, RGS7, RGS7BP, RHOC, RHOD, RIMBP2, RIMS1, RIMS2, RIMS3, RIT2, RNF11, RNF34, RNF6, RNMT, ROCK2, RORB, RPE, RPP14, RRAGA, RRAGD, RRP15, RTN3, RTN4, RUSF1, S100A1, SAMD12, SAP130, SARS1, SC5D, SCAI, SCAMP2, SCN1A, SCN2A, SCN3B, SDR16C5, SEH1L, SELENOI, SERINC3, SF3A3, SF3B5, SFXN1, SGTB, SH2D5, SH3BGRL2, SH3GL2, SH3PXD2B, SHKBP1, SIAE, SIPA1L2, SIRT5, SKA2, SKAP2, SLC16A7, SLC20A1, SLC25A14, SLC25A4, SLC25A44, SLC2A13, SLC30A10, SLC30A3, SLC35D4, SLC38A10, SLC39A11, SLC4A5, SLC6A17, SLC6A9, SLC9A6, SLC9B2, SLIT3, SMARCD2, SMOX, SMYD2, SNAP91, SNCA, SNTG1, SNX19, SOX13, SP100, SPARC, SPIN1, SPTAN1, SPTSSB, SRPRA, SSTR1, ST3GAL5, ST8SIA3, STAT4, STAT5A, STAT5B, STAU2, STMN2, STRADA, STRBP, STS, STXBP1, STXBP5L, STYK1, SUCLA2, SUN2, SUSD1, SV2A, SVOP, SYNGR3, SYNJ1, SYNPO2, SYT12, TADA1, TAFA1, TAGLN3, TAX1BP1, TAX1BP3, TBC1D30, TBC1D9, TCEAL7, TCF3, TDO2, TDRKH, TENM1, TFEB, THAP10, TIMM8A, TINAGL1, TIPRL, TJP2, TLN2, TM2D3, TMC6, TMEFF2, TMEM106C, TMEM132D, TMEM169, TMEM35A, TMEM47, TMOD2, TMX4, TNFRSF21, TOMM20, TOMM70, TOR1A, TOX, TPGS2, TRAPPC6B, TRIM32, TRIM36, TRIM37, TSLIG3A, TSPAN13, TSPAN5, TSPAN7, TSPYL4, TTC1, TTC33, TTC9, TUSC3, TYK2, UBE2E2, UBE2N, UBE2V1, UBE2V2, UBE3A, UBP1, UBQLN1, UBQLN2, UHRF2, UNC5D, USP10, USP14, USP7, UXS1, VAMP4, VAT1L, VCAN, VCPIP1, VCPKMT, VDAC1, VPS13A, VPS26B, VPS35, VPS50, VTA1, WASF1, WDR47, WDR7, WWOX, XKR8, XPO7, YPEL5, YWHAG, YWHAH, YWHAZ, ZC3H15, ZDBF2, ZDHHC21, ZFAND1, ZFAND3, ZGPAT, ZIC2, ZNF354C, ZNF365, ZNF398, ZNF567, ZXDC

Column: 13024_2023_624_MOESM10_ESM.xlsx-Female_KND_rank_list-geneSymbol
Genes (695): A2ML1, AASDHPPT, ABLIM1, ABTB3, ACBD5, ACLY, ACP1, ACSBG2, ACSL3, ACTR3B, ADAM22, ADAM23, ADCY1, ADGRL2, ADO, AGBL4, AGO2, AKAP11, AKIRIN2, ALDH18A1, AMPH, ANKRD23, AP3M2, AP4S1, APMAP, ARF3, ARHGAP45, ARHGEF10, ARHGEF3, ARHGEF7, ARHGEF9, ARK2N, ARL1, ARL4C, ARL6IP1, ARL6IP5, ARL8B, ARMC8, ARPP19, ARPP21, ASPHD2, ATG5, ATL1, ATP11A, ATP2A2, ATP2B3, ATP6AP1, ATP6AP2, ATP6V1A, ATP6V1B2, ATP6V1C1, ATP6V1E1, ATP9A, ATRN, AXIN1, BCAP29, BCAS2, BCL11B, BEX4, BLTP3B, BMS1, BRAT1, BTBD10, BTBD8, BTK, BTRC, BZW2, C11orf87, C21orf58, C2CD5, CAB39, CACNA1B, CACNA1E, CACNA1F, CACNA2D1, CACNA2D3, CACNB2, CALM1, CALM2, CALM3, CAMK1D, CAMK4, CAMSAP1, CAND1, CAPS, CARD8, CARHSP1, CASQ1, CC2D1B, CCDC28A, CCNC, CCND2, CCNDBP1, CCSER1, CD200, CD47, CD83, CDC37L1, CDC40, CDC42, CDC42EP2, CDC42EP4, CDC5L, CDH11, CDK14, CDK5, CEP41, CERS2, CERS6, CFLAR, CGNL1, CHIC1, CHL1, CIMIP6, CIP2A, CKAP5, CKMT1B, CLASP2, CLEC2D, CLTC, CLU, CNNM3, CNRIP1, CNST, CNTN6, COPS3, CPEB1, CPSF6, CREB3L4, CREG2, CS, CSK, CSMD1, CSNK2A1, CSRNP3, CTXN2, CUL1, CUL2, CXXC1, CXorf38, CYRIA, DCAF8, DCDC1, DCLK1, DCTN3, DENND6B, DET1, DIPK2B, DIRAS1, DLG3, DLGAP1, DNAJA2, DNAJC6, DOCK3, DOCK6, DPM1, DRC5, DRGX, DSTN, DYRK1A, DYRK1B, EAF1, ECE1, EEF1E1, EFCAB7, EFHD1, EIF4E3, ELAVL4, ELMOD1, ELOVL4, EPAS1, EPB41L3, EPDR1, EPHB4, EPHX1, EPS8, ERLEC1, ESAM, EYA2, EZR, FAM131A, FAM135B, FAM169A, FAM234B, FAM81A, FARSB, FASTKD2, FBXO28, FEM1B, FERRY3, FGD4, FGF9, FHL1, FIG4, FLNA, FOCAD, FRMD8, FYRD1, FZD3, G3BP2, GABARAPL1, GABBR1, GABBR2, GABRA3, GABRD, GABRG2, GAL3ST1, GALNT11, GALNT15, GALNT17, GALNTL5, GAS7, GATAD2A, GBE1, GCN1, GDPD1, GFPT1, GGA3, GHITM, GJA1, GLOD4, GLRB, GLS, GLS2, GMPS, GNAI2, GNB1, GOT2, GPN1, GPR12, GPR158, GPRASP2, GREM2, GSN, GUCY1A2, GUCY1B1, HAPLN1, HAPLN4, HCCS, HCFC1, HCN1, HDIP1, HEATR5B, HECTD1, HERC5, HIVEP1, HMGCR, HMGCS1, HNRNPH2, HOMER3, HOOK1, HSPA12A, HTR5A, IARS1, IDH3A, IKBKB, IMMT, INPP4A, INPP4B, INPP5F, IPO5, IPO9, IRF2BPL, ISCA1, ITFG1, ITGB8, ITPR1, KALRN, KANK3, KAT7, KCNJ10, KCNK3, KCNQ5, KCNS2, KCNV1, KCTD11, KCTD7, KCTD8, KIAA0930, KIAA1586, KIAA1755, KIF21A, KIF3A, KIF7, KIFAP3, KMO, KRAS, LAMA5, LAMB2, LANCL3, LARGE1, LEPROTL1, LIG3, LIME1, LINGO2, LMTK2, LRFN2, LRP10, LRPPRC, LRRC4, LRRC49, LRRC8B, LRRN3, LRTM2, LYPD5, LYSMD4, MAD2L1BP, MAGEH1, MAL2, MAP1LC3B, MAP2, MAP3K9, MAP9, MAPK1, MAPK10, MAPK8, MAPK9, MAT2B, MATR3, MB21D2, MCF2, MCTS1, MDH2, MFSD6, MICALL2, MICU1, MIMS1, MKRN1, MKX, MLEC, MLLT11, MMRN2, MOB3A, MORF4L1, MPC2, MPP1, MPP7, MRPL35, MRPS30, MRPS35, MRS2, MSH2, MSI1, MSN, MTFR1, MTM1, MTMR4, MTMR7, MYO10, MYO1C, MYO5A, NALCN, NAPB, NBEA, NCALD, NCEH1, NCKAP1, NDEL1, NDFIP2, NDRG3, NDST3, NECAP1, NECTIN2, NEK5, NELL2, NETO1, NETO2, NEU1, NFYC, NIBAN2, NIFK, NKRF, NMNAT2, NOLC1, NOVA1, NPM3, NPTN, NRCAM, NRG1, NRIP3, NRSN2, NRXN1, NSF, NSG1, NT5C3A, NUAK1, NUDT4, NUP50, NUS1, OAT, OCIAD1, OCRL, OPCML, OPLAH, OPN3, ORAI1, ORC3, ORC4, OXCT1, OXR1, PACS2, PAFAH1B1, PAK1, PAK6, PARD3, PARM1, PARN, PARP2, PARVA, PAX6, PBXIP1, PCMT1, PCYOX1L, PDGFRB, PDHX, PDIK1L, PDK3, PDS5B, PEAR1, PFN2, PGAP4, PGR, PHACTR1, PHF11, PHF19, PIP4K2C, PJA2, PKIA, PLCB1, PLCB3, PLCL2, PLEKHB2, PLPBP, PLPPR4, PLPPR5, PLXNA4, PLXNC1, POLR3K, PPIA, PPP1R11, PPP1R13L, PPP2R2A, PPP2R2B, PPP2R5E, PPP3CB, PPP3R1, PRKAA2, PRKACB, PRKCB, PRKCE, PRKCI, PRKRA, PRMT3, PRPS2, PSIP1, PSMC2, PSMD14, PTBP1, PTGR1, PTP4A1, PTPN3, PTPN4, PTPN5, PTPRN2, PTS, PTTG1IP, PXN, QTMAN, R3HDM1, RAB12, RAB1A, RAB22A, RAB3C, RAB6A, RAB7A, RAD23B, RAE1, RANBP9, RANGRF, RAP1GDS1, RAP2A, RASGEF1B, RASSF4, RBFOX2, RBM18, RCAN2, RCHY1, REEP1, REEP5, REPS2, RFK, RGS6, RGS7, RGS7BP, RHOC, RHOD, RIMBP2, RIMS1, RIMS2, RIMS3, RIT2, RNF11, RNF34, RNF6, RNMT, ROCK2, RORB, RPE, RPP14, RRAGA, RRAGD, RRP15, RTN3, RTN4, RUSF1, S100A1, SAMD12, SAP130, SC5D, SCAI, SCAMP2, SCN1A, SCN2A, SCN3B, SDR16C5, SEH1L, SELENOI, SERINC3, SF3A3, SF3B5, SFXN1, SGTB, SH2D5, SH3BGRL2, SH3GL2, SH3PXD2B, SHKBP1, SIAE, SIPA1L2, SIRT5, SKA2, SKAP2, SLC16A7, SLC20A1, SLC25A14, SLC25A4, SLC25A44, SLC2A13, SLC30A10, SLC30A3, SLC35D4, SLC38A10, SLC39A11, SLC4A5, SLC6A17, SLC6A9, SLC9A6, SLC9B2, SLIT3, SMARCD2, SMOX, SMYD2, SNAP91, SNCA, SNTG1, SNX19, SOX13, SP100, SPARC, SPATA9, SPIN1, SPTAN1, SPTSSB, SRPRA, SSTR1, ST3GAL5, ST8SIA3, STAT4, STAT5A, STAT5B, STAU2, STMN2, STRADA, STRBP, STS, STXBP1, STXBP5L, STYK1, SUCLA2, SUN2, SUSD1, SV2A, SVOP, SYNGR3, SYNJ1, SYNPO2, SYT12, TADA1, TAF9, TAFA1, TAGLN3, TAX1BP1, TAX1BP3, TBC1D30, TBC1D7, TBC1D9, TCEAL7, TCF3, TDO2, TDRKH, TENM1, TFEB, THAP10, TIMM8A, TINAGL1, TIPRL, TJP2, TLN2, TM2D3, TMC6, TMEFF2, TMEM106C, TMEM132D, TMEM169, TMEM35A, TMEM47, TMOD2, TMX4, TNFRSF21, TOMM20, TOMM70, TOR1A, TOX, TPGS2, TRAPPC6B, TRIM32, TRIM36, TRIM37, TSLIG3A, TSPAN13, TSPAN5, TSPAN7, TSPYL4, TTC1, TTC33, TTC9, TUSC3, TYK2, UBE2E2, UBE2N, UBE2V1, UBE2V2, UBE3A, UBP1, UBQLN1, UBQLN2, UHRF2, UNC5D, USP10, USP14, USP7, UXS1, VAMP4, VAT1L, VCAN, VCPIP1, VCPKMT, VDAC1, VPS13A, VPS26B, VPS35, VPS50, VTA1, WASF1, WDR47, WDR7, WWOX, XKR8, XPO7, YPEL5, YWHAG, YWHAH, YWHAZ, ZC3H15, ZDBF2, ZDHHC21, ZFAND1, ZFAND3, ZGPAT, ZIC2, ZNF354C, ZNF365, ZNF398, ZNF567, ZXDC

Column: 13024_2023_624_MOESM11_ESM.xlsx-Male_KND_rank_list-GeneID
Caption: These candidates had high network connectivities (y-axis) and high summary scores (x-axis) (Supplemental Tables 10–**11**)  Additional file 11: Supplemental Table 11. The top network drivers of male AD. Candidate genes of the top AD-associated modules in the gene network of the PHG from the male AD subjects in the MSBB cohort and in the gene network of the PFC from the male AD subjects in the ROSMAP cohort. Genes that met any of three selection criteria were selected and further rank-ordered based on the strength of association with AD. The rank order was calculated based on multiple p values calculated from module-trait correlation and module-DEG enrichment analyses with a candidate score which ranges from 0 to 1. Number of the published literature on each specific candidate gene was also shown
Genes (1003): AAMP, AARS1, ABCA10, ABCF3, ABHD8, ABRAXAS2, ABT1, ACAD9, ACLY, ACOT4, ACOT7, ACOX3, ACP1, ACP2, ACTR10, ACTR1A, ACTR2, ACTR3, ACTR3B, ADAM11, ADAM15, ADAM22, ADARB1, ADIPOR2, ADNP2, ADSL, AFF2, AGAP3, AGBL4, AHCY, AHSA1, AK6, AKAP11, AKAP6, AKIRIN2, AKT3, ALAS1, ALG13, ALG9, ALS2, AMBRA1, AMFR, AMPH, ANK2, ANKMY2, ANO5, ANXA7, AP2M1, AP2S1, AP3M1, AP3M2, AP4S1, APBA1, APBB3, APEX1, API5, APMAP, APTX, AQP11, ARF3, ARFGAP2, ARFGEF1, ARFIP2, ARHGAP20, ARHGEF9, ARL1, ARL6IP1, ARL8B, ARMC10, ARMC8, ARMCX1, ARMCX2, ARMCX5, ARPC4, ASB8, ASL, ASMTL, ASTN1, ATAD1, ATCAY, ATG9A, ATL1, ATP2A2, ATP2B2, ATP2B3, ATP5PB, ATP6AP1, ATP6AP2, ATP6V0D1, ATP6V1A, ATP6V1B2, ATP6V1C1, ATP6V1E1, ATP6V1F, ATP9A, ATXN10, AUH, B4GALNT1, B4GAT1, B9D1, BABAM1, BABAM2, BACE1, BCAP29, BCAS2, BCKDK, BCL2, BEND6, BEX4, BHLHE40, BMERB1, BMPR2, BPNT2, BRINP2, BRIX1, BTBD10, BTRC, BZW2, C11orf58, C11orf87, C18orf21, C19orf12, C1D, C1orf216, C2CD5, C2orf68, CAB39, CACNA1B, CACNA2D3, CACNB1, CACNB2, CACYBP, CADPS2, CALM1, CALM2, CALM3, CALN1, CAMKK2, CAMSAP1, CAMSAP2, CAPRIN1, CAPS, CCDC110, CCDC28A, CCDC47, CCNB1, CCNC, CCND3, CCNDBP1, CCNH, CCNI, CCSAP, CCSER1, CCT4, CCT5, CCT6A, CD200, CD2BP2, CD44, CD47, CD83, CD99L2, CDC123, CDC42, CDH13, CDK20, CDK5R2, CDKN1B, CERS6, CERT1, CFAP20, CFAP44, CFL1, CHCHD5, CHCHD6, CHDH, CHIC1, CHID1, CHL1, CHM, CHMP5, CHMP6, CHN1, CHP1, CHPT1, CIAO1, CIAPIN1, CIBAR1, CISD2, CKAP5, CLASP2, CLBA1, CLCN4, CLCN6, CLMN, CLSTN3, CLTC, CNNM2, CNRIP1, CNST, CNTN3, CNTNAP1, COA3, COPE, COPS4, COPS7B, COX11, COX6B1, COX7A2L, COX7C, COXFA4, CPAMD8, CPD, CPEB1, CPLX1, CPNE6, CRBN, CREBZF, CREG2, CRMP1, CSDE1, CSE1L, CSNK1A1, CSNK2A1, CSRNP3, CSTF1, CSTF2T, CTNNB1, CTNNBIP1, CTTN, CUEDC2, CUL2, CYB561D2, CYCS, CYRIA, DCAF4, DCAF6, DCAF8, DCLK1, DCTN3, DCTN4, DCUN1D4, DDOST, DENND6B, DGKB, DHCR24, DIRAS1, DIRAS2, DLAT, DLG3, DLGAP1, DMXL1, DNAAF19, DNAJA2, DNAJB9, DNAJC30, DNAJC5, DNAJC6, DNM3, DOC2A, DOCK3, DOCK5, DPYSL2, DRG1, DROSHA, DRP2, DSTN, DYNLL1, DYNLT3, DYRK1A, EAF1, EAPP, EDC4, EDRF1, EEF1E1, EFCAB7, EFNA3, EFR3A, EIF1AX, EIF2A, EIF2B3, EIF3M, EIF4G2, EIF4H, EIF5A2, ELAVL1, ELAVL2, ELAVL4, ELOVL4, EMC3, EMC7, ENSA, ENTPD4, EPB41L3, EPDR1, EPM2AIP1, ERCC3, ERLEC1, ESD, ESRRG, ESYT1, EXD2, EXOC6, EXT1, EXTL2, EZR, FAM169A, FAM187A, FAM20B, FAM217B, FAM234B, FAM81A, FARSA, FARSB, FBXL17, FBXL19, FBXL2, FBXO11, FBXO28, FBXO34, FBXW9, FDX2, FEM1B, FGF9, FHIP2A, FHL1, FIBP, FIG4, FKBP3, FKBP4, FMR1, FOCAD, FTO, FUNDC1, G3BP2, GABARAPL1, GABRA1, GABRA3, GABRA4, GABRD, GABRG2, GALNT11, GALNT17, GAPDH, GAS7, GDAP1, GDAP1L1, GDI2, GDPD1, GET3, GFRA2, GGA3, GHITM, GIPC1, GLOD4, GLRB, GLS, GLT1D1, GLYR1, GNAO1, GNB1, GNB2, GOT2, GPHRA, GPKOW, GPN3, GPR107, GPR158, GPR162, GPRASP2, GPRASP3, GRB2, GREM2, GRIA2, GRIK2, GRK2, GRM7, GRSF1, GSK3B, GSS, GTF2A1, GUCY1A2, GUCY1B1, HCN1, HECTD1, HELZ2, HENMT1, HMCES, HMOX2, HNRNPA0, HS6ST2, HSPA13, HSPBP1, HTR5A, IARS2, ID3, IDH3A, IDS, IGSF3, IL18BP, ILF2, IMMT, INPP4A, INPP5F, INSM2, INTS3, IQCB1, ISCA1, ITFG1, ITGB8, ITM2B, ITPR1, JAZF1, JPH1, KALRN, KATNAL1, KATNB1, KBTBD4, KCNC2, KCNQ3, KCNQ5, KCNS2, KDM1A, KIAA0513, KIF3A, KIF3C, KIF9, KIFAP3, KITLG, KLF15, KLHDC3, KLHL12, KLHL21, KPNA3, KPNA4, KPNA5, KRAS, KRR1, KRT222, L1CAM, L3MBTL2, LAMB2, LANCL1, LANCL3, LAPTM4B, LARGE1, LARP1, LARS1, LATS2, LDB1, LDB2, LDHD, LFNG, LGALSL, LILRA1, LIN7A, LINGO1, LINS1, LMBRD2, LMO4, LMTK2, LNX2, LONRF1, LONRF2, LPGAT1, LRP2, LRRC23, LRRC47, LRRC59, LRRC8B, LRRTM1, LRRTM4, LRTM2, LSM11, LTAP1, LZTFL1, MAD2L1BP, MAGEE1, MAGEH1, MAL2, MAN1A1, MAP2K4, MAP3K9, MAP7D1, MAP9, MAPK8, MAPK9, MAPKAPK2, MAPKAPK5, MAT2B, MAU2, MBTPS2, MCF2, MCTS1, MDH2, MEA1, METTL2A, MFSD6, MICU1, MICU3, MINK1, MKRN1, MKRN2, MKX, MLLT11, MMADHC, MOAP1, MOB4, MORF4L1, MORN4, MOSMO, MPP1, MPPED1, MRFAP1, MRPL37, MRPL42, MRPL9, MRPS23, MRPS30, MRPS35, MSANTD4, MSH2, MTCL1, MTMR6, MYH10, MYL12B, MYO1C, MYO5A, MYSM1, NAA40, NAA50, NAPA, NAPB, NAPEPLD, NAPG, NBEA, NBR1, NCAM2, NCKAP1, NDEL1, NDFIP2, NDRG3, NECAP1, NELL2, NFATC4, NIPAL2, NIPSNAP1, NIT1, NKAIN2, NKRF, NLE1, NMNAT2, NOA1, NOTCH3, NPEPPS, NPTN, NPTXR, NRCAM, NRG1, NRIP3, NRSN2, NSF, NSG1, NSG2, NTPCR, NUDT21, NUFIP2, NUP153, OCIAD1, OGT, OLA1, OPCML, ORC4, OSBPL10, OTUB1, OTUD5, OXCT1, OXR1, PABPC1L2A, PAFAH1B1, PAIP1, PAIP2, PAK1, PANK3, PAPOLA, PARD3, PARM1, PARP2, PBXIP1, PCDHGC5, PCGF3, PCMT1, PCNP, PCSK2, PCYOX1, PCYOX1L, PCYT2, PDE4A, PDE8B, PDHX, PDP1, PDZD8, PEF1, PEX11B, PFKM, PFN2, PGAM1, PGK1, PGRMC2, PHACTR1, PHB2, PHF24, PHF6, PIEZO2, PIGZ, PIK3CB, PIK3R1, PIP4P2, PIP5K1C, PIP5KL1, PJA2, PKM, PKN1, PKNOX2, PLCB1, PLCL2, PLD3, PLEKHB2, PMF1-BGLAP, PMPCB, PNMA1, PNMA2, POLR2C, POM121, POP4, PPA2, PPIA, PPM1A, PPM1H, PPM1L, PPP2CA, PPP2R1A, PPP2R2B, PPP2R2C, PPP2R5D, PPP2R5E, PPP3CB, PPP3R1, PPT1, PRDM8, PRDX2, PRDX5, PREP, PRICKLE1, PRKACB, PRKAR1A, PRKCE, PRKCI, PRKN, PRNP, PRPF8, PRPS1, PRRC2A, PRRG3, PRUNE2, PSAP, PSMA1, PSMA5, PSMB7, PSMC2, PSMF1, PTBP1, PTGES2, PTGES3, PTP4A1, PTPN3, PTPN4, PTPN5, PTPRD, PTPRN, PTPRN2, PTPRO, PUF60, PUM2, PYCR3, PYGO1, QRICH1, R3HDM1, RAB11FIP2, RAB13, RAB14, RAB1A, RAB22A, RAB3A, RAB3C, RAB5B, RAB5C, RAB5IF, RAB6A, RAB6B, RABAC1, RABGGTB, RAD23A, RAD23B, RALGAPB, RAN, RANBP1, RANGAP1, RAP1GAP, RAP2A, RASA1, RASGRF2, RASGRP1, RBBP4, RBFOX1, RBFOX2, RBM42, RBSN, RCAN2, REEP1, REEP5, REPS2, RGMB, RGPD3, RGPD6, RGS6, RGS7, RGS7BP, RIMBP2, RIMS1, RIMS3, RIT2, RLIM, RNASEK, RNF111, RNF157, RNF175, RNF180, RNF38, RPA1, RPE, RPL15, RPN1, RPRD1B, RPS6KC1, RRAGA, RSL24D1, RTCB, RTN1, RTN3, RTN4, RUSF1, RWDD2A, RXRB, SAMD12, SARAF, SATB1, SBDS, SBNO1, SCAI, SCAMP1, SCAMP5, SCARB2, SCCPDH, SCN1A, SCN2A, SDAD1, SDF2, SDHD, SEC23IP, SEC24C, SEH1L, SELENOH, SELENOI, SELENOT, SERINC1, SERINC3, SERPINB6, SGK1, SH3BGRL2, SH3GL2, SH3GLB2, SHOC2, SIAE, SIGLEC8, SLC12A5, SLC16A14, SLC16A7, SLC25A11, SLC25A14, SLC25A17, SLC25A22, SLC25A3, SLC25A36, SLC25A4, SLC25A40, SLC25A46, SLC30A3, SLC30A9, SLC35D4, SLC39A3, SLC39A6, SLC44A5, SLC6A17, SLC71A1, SLC9A6, SLC9B2, SNAP91, SNAPC3, SNCA, SNRNP40, SNRPN, SNX10, SNX30, SP100, SPAG6, SPATA13, SPIN1, SPRYD3, SPTAN1, SPTBN2, SRM, SRP68, SRP9, SRPRA, SRPRB, SRSF12, SRSF2, ST3GAL5, STAR, STARD3, STAT5A, STAU2, STEAP2, STMN3, STOML1, STOML2, STRADA, STRBP, STRIP2, STS, STUB1, STX1A, STX1B, STXBP1, STXBP5L, STYK1, SUCLA2, SUCLG1, SULF1, SUMO1, SUMO3, SUPT4H1, SUPV3L1, SUV39H1, SVOP, SYNGR1, SYNGR3, SYNJ1, SYNPO2, SYT13, TAB3, TAF9B, TAFA1, TAX1BP1, TBC1D9, TCEAL7, TCP1, TCP11L1, TDRKH, TFAM, TFG, THOC5, TIMP2, TIPRL, TLK1, TLN2, TM9SF2, TM9SF3, TMBIM6, TMEM130, TMEM131, TMEM132D, TMEM167A, TMEM178B, TMEM18, TMEM205, TMEM237, TMEM33, TMEM35A, TMEM59, TMEM70, TMOD2, TMX4, TNFRSF25, TOMM70, TOP2B, TPGS2, TPH2, TPM3, TRAPPC2L, TRAPPC6B, TRAPPC9, TRIM36, TRIM37, TRMT9B, TRUB2, TSLIG3B, TSN, TSPAN3, TSPYL1, TSPYL4, TSPYL5, TTBK1, TTBK2, TTC1, TTC39B, TTC9, TTC9C, TUSC2, TXN2, TXNDC9, UAP1, UBE2D2, UBE2D3, UBE2F, UBE2G1, UBE2K, UBE2O, UBE2V1, UBE2V2, UBE3A, UBFD1, UBP1, UBQLN1, UBQLN2, UBXN11, UCHL1, UCK2, UGP2, UHMK1, UNC5D, UQCC1, UQCR10, UQCRC2, USP10, USP43, USP5, USP54, USP9X, VAPA, VASH1, VBP1, VCPIP1, VDAC1, VDAC2, VKORC1L1, VPS13A, VPS18, VPS26A, VPS26B, VPS35, VPS50, VSIG10L, VSNL1, VSTM2A, VSTM2L, VSTM5, WDCP, WDR47, WDR5, WDR7, WDR75, WSB2, WWP1, XPO7, XRCC6, YEATS2, YEATS4, YPEL5, YTHDF3, YWHAG, YWHAH, YWHAZ, ZBTB11, ZBTB4, ZC3H15, ZC3HC1, ZDHHC21, ZFAND1, ZFP69B, ZFYVE9, ZMAT2, ZNF142, ZNF214, ZNF248, ZNF25, ZNF385B, ZNF441, ZNF652, ZNF770, ZNG1B, ZXDC

Column: 13024_2023_624_MOESM11_ESM.xlsx-Male_KND_rank_list-geneSymbol
Genes (1007): AAMP, AARS1, ABCA10, ABCF3, ABHD8, ABRAXAS2, ABT1, ACAD9, ACLY, ACOT4, ACOT7, ACOX3, ACP1, ACP2, ACTR10, ACTR1A, ACTR2, ACTR3, ACTR3B, ADAM11, ADAM15, ADAM22, ADARB1, ADIPOR2, ADNP2, ADSL, AFF2, AGAP3, AGBL4, AHCY, AHSA1, AKAP11, AKAP6, AKIRIN2, AKT3, ALAS1, ALG13, ALG9, ALS2, AMBRA1, AMFR, AMPH, ANK2, ANKMY2, ANO5, ANXA7, AP2M1, AP2S1, AP3M1, AP3M2, AP4S1, APBA1, APBB3, APEX1, API5, APMAP, APTX, AQP11, ARF3, ARFGAP2, ARFGEF1, ARFIP2, ARHGAP20, ARHGEF9, ARL1, ARL6IP1, ARL8B, ARMC10, ARMC8, ARMCX1, ARMCX2, ARMCX5, ARPC4, ASB8, ASL, ASMTL, ASTN1, ATAD1, ATCAY, ATG9A, ATL1, ATP2A2, ATP2B2, ATP2B3, ATP5PB, ATP6AP1, ATP6AP2, ATP6V0D1, ATP6V1A, ATP6V1B2, ATP6V1C1, ATP6V1E1, ATP6V1F, ATP9A, ATXN10, AUH, B4GALNT1, B9D1, BABAM1, BABAM2, BACE1, BCAP29, BCAS2, BCKDK, BCL2, BEND6, BEX4, BHLHE40, BMERB1, BMPR2, BPNT2, BRINP2, BRIX1, BTBD10, BTRC, BZW2, C11orf58, C11orf87, C18orf21, C19orf12, C1D, C1orf216, C2CD5, C2orf68, CAB39, CACNA1B, CACNA2D3, CACNB1, CACNB2, CACYBP, CADPS2, CALM1, CALM2, CALM3, CALN1, CAMKK2, CAMSAP1, CAMSAP2, CAPRIN1, CAPS, CCDC110, CCDC28A, CCDC47, CCNB1, CCNC, CCND3, CCNDBP1, CCNH, CCNI, CCSAP, CCSER1, CCT4, CCT5, CCT6A, CD200, CD2BP2, CD44, CD47, CD83, CD99L2, CDC123, CDC42, CDH13, CDK20, CDK5R2, CDKN1B, CERS6, CERT1, CFAP20, CFAP44, CFL1, CHCHD5, CHCHD6, CHDH, CHIC1, CHID1, CHL1, CHM, CHMP5, CHMP6, CHN1, CHP1, CHPT1, CIAO1, CIAPIN1, CIBAR1, CISD2, CKAP5, CLASP2, CLBA1, CLCN4, CLCN6, CLMN, CLSTN3, CLTC, CNNM2, CNRIP1, CNST, CNTN3, CNTNAP1, COA3, COPE, COPS4, COPS7B, COX11, COX6B1, COX7A2L, COX7C, COXFA4, CPAMD8, CPD, CPEB1, CPLX1, CPNE6, CRBN, CREBZF, CREG2, CRMP1, CSDE1, CSE1L, CSNK1A1, CSNK2A1, CSRNP3, CSTF1, CSTF2T, CTNNB1, CTNNBIP1, CTTN, CUEDC2, CUL2, CYB561D2, CYCS, CYRIA, DCAF4, DCAF6, DCAF8, DCLK1, DCTN3, DCTN4, DCUN1D4, DDOST, DENND6B, DGKB, DHCR24, DIRAS1, DIRAS2, DLAT, DLG3, DLGAP1, DMXL1, DNAAF19, DNAJA2, DNAJB9, DNAJC30, DNAJC5, DNAJC6, DNM3, DOC2A, DOCK3, DOCK5, DPYSL2, DRG1, DROSHA, DRP2, DSTN, DYNLL1, DYNLT3, DYRK1A, EAF1, EAPP, EDC4, EDRF1, EEF1E1, EFCAB7, EFNA3, EFR3A, EIF1AX, EIF2A, EIF2B3, EIF3M, EIF4G2, EIF4H, EIF5A2, ELAVL1, ELAVL2, ELAVL4, ELOVL4, EMC3, EMC7, ENSA, ENTPD4, EPB41L3, EPDR1, EPM2AIP1, ERCC3, ERLEC1, ESD, ESRRG, ESYT1, EXD2, EXOC6, EXT1, EXTL2, EZR, FAM169A, FAM187A, FAM20B, FAM217B, FAM234B, FAM81A, FARSA, FARSB, FBXL17, FBXL19, FBXL2, FBXO11, FBXO28, FBXO34, FBXW9, FDX2, FEM1B, FGF9, FHIP2A, FHL1, FIBP, FIG4, FKBP3, FKBP4, FMR1, FOCAD, FTO, FUNDC1, G3BP2, GABARAPL1, GABRA1, GABRA3, GABRA4, GABRD, GABRG2, GALNT11, GALNT17, GAPDH, GAS7, GDAP1, GDAP1L1, GDI2, GDPD1, GET3, GFRA2, GGA3, GHITM, GIPC1, GLOD4, GLRB, GLS, GLT1D1, GLYR1, GNAO1, GNB1, GNB2, GOT2, GPHRA, GPKOW, GPN3, GPR107, GPR158, GPR162, GPRASP2, GPRASP3, GRB2, GREM2, GRIA2, GRIK2, GRK2, GRM7, GRSF1, GSK3B, GSS, GTF2A1, GUCY1A2, GUCY1B1, HCN1, HECTD1, HELZ2, HENMT1, HMCES, HMOX2, HNRNPA0, HS6ST2, HSPA13, HSPBP1, HTR5A, IARS2, ID3, IDH3A, IDS, IGSF3, IKBKG, IL18BP, ILF2, IMMT, INPP4A, INPP5F, INSM2, INTS3, IQCB1, ISCA1, ITFG1, ITGB8, ITM2B, ITPR1, JAZF1, JPH1, KALRN, KATNAL1, KATNB1, KBTBD4, KCNC2, KCNQ3, KCNQ5, KCNS2, KDM1A, KIAA0513, KIF3A, KIF3C, KIF9, KIFAP3, KITLG, KLF15, KLHDC3, KLHL12, KLHL21, KPNA3, KPNA4, KPNA5, KRAS, KRR1, KRT222, L1CAM, L3MBTL2, LAMB2, LANCL1, LANCL3, LAPTM4B, LARGE1, LARP1, LARS1, LATS2, LDB1, LDB2, LDHD, LFNG, LGALSL, LILRA1, LIN7A, LINGO1, LINS1, LMBRD2, LMO4, LMTK2, LNX2, LONRF1, LONRF2, LPGAT1, LRP2, LRRC23, LRRC47, LRRC59, LRRC8B, LRRTM1, LRRTM4, LRTM2, LSM11, LTAP1, LZTFL1, MAD2L1BP, MAGEE1, MAGEH1, MAL2, MAN1A1, MAP2K4, MAP3K9, MAP7D1, MAP9, MAPK8, MAPK9, MAPKAPK2, MAPKAPK5, MAT2B, MAU2, MBTPS2, MCF2, MCTS1, MDH2, MEA1, METTL2A, MFSD6, MICU1, MICU3, MINK1, MKRN1, MKRN2, MKX, MLLT11, MMADHC, MOAP1, MOB4, MORF4L1, MORN4, MOSMO, MPP1, MPPED1, MRFAP1, MRPL37, MRPL42, MRPL9, MRPS23, MRPS30, MRPS35, MSANTD4, MSH2, MT-ATP6, MT-CO2, MT-ND1, MT-ND4, MTCL1, MTMR6, MYH10, MYL12B, MYO1C, MYO5A, MYSM1, NAA40, NAA50, NAPA, NAPB, NAPEPLD, NAPG, NBEA, NBR1, NCAM2, NCKAP1, NDEL1, NDFIP2, NDRG3, NECAP1, NELL2, NFATC4, NIPAL2, NIPSNAP1, NIT1, NKAIN2, NKRF, NLE1, NMNAT2, NOA1, NOTCH3, NPEPPS, NPTN, NPTXR, NRCAM, NRG1, NRIP3, NRSN2, NSF, NSG1, NSG2, NTPCR, NUDT21, NUFIP2, NUP153, OCIAD1, OGT, OLA1, OPCML, ORC4, OSBPL10, OTUB1, OTUD5, OXCT1, OXR1, PABPC1L2A, PAFAH1B1, PAIP1, PAIP2, PAK1, PANK3, PAPOLA, PARD3, PARM1, PARP2, PBXIP1, PCDHGC5, PCGF3, PCMT1, PCNP, PCSK2, PCYOX1, PCYOX1L, PCYT2, PDE4A, PDE8B, PDHX, PDP1, PDZD8, PEF1, PEX11B, PFKM, PFN2, PGAM1, PGK1, PGRMC2, PHACTR1, PHB2, PHF6, PIEZO2, PIGZ, PIK3CB, PIK3R1, PIP4P2, PIP5K1C, PIP5KL1, PJA2, PKM, PKN1, PKNOX2, PLCB1, PLCL2, PLD3, PLEKHB2, PMPCB, PNMA1, PNMA2, POLR2C, POM121, POP4, PPA2, PPIA, PPM1A, PPM1H, PPM1L, PPP2CA, PPP2R1A, PPP2R2B, PPP2R2C, PPP2R5D, PPP2R5E, PPP3CB, PPP3R1, PPT1, PRAG1, PRDM8, PRDX2, PRDX5, PREP, PRICKLE1, PRKACB, PRKAR1A, PRKCE, PRKCI, PRKN, PRNP, PRPF8, PRPS1, PRRC2A, PRRG3, PRUNE2, PSAP, PSMA1, PSMA5, PSMB3, PSMB7, PSMC2, PSMF1, PTBP1, PTGES2, PTGES3, PTP4A1, PTPN3, PTPN4, PTPN5, PTPRD, PTPRN, PTPRN2, PTPRO, PUF60, PUM2, PYCR3, PYGO1, QRICH1, R3HDM1, RAB11FIP2, RAB13, RAB14, RAB1A, RAB22A, RAB3A, RAB3C, RAB5B, RAB5C, RAB5IF, RAB6A, RAB6B, RABAC1, RABGGTB, RAD23A, RAD23B, RALGAPB, RAN, RANBP1, RANGAP1, RAP1GAP, RAP2A, RASA1, RASGRF2, RASGRP1, RBBP4, RBFOX1, RBFOX2, RBM42, RBSN, RCAN2, REEP1, REEP5, REPS2, RGMB, RGPD3, RGPD6, RGS6, RGS7, RGS7BP, RIMBP2, RIMS1, RIMS3, RIT2, RLIM, RNASEK, RNF111, RNF157, RNF175, RNF180, RNF38, RPA1, RPE, RPL15, RPN1, RPRD1B, RPS6KC1, RRAGA, RSL24D1, RTCB, RTN1, RTN3, RTN4, RUSF1, RWDD2A, RXRB, SAMD12, SARAF, SATB1, SBDS, SBNO1, SCAI, SCAMP1, SCAMP5, SCARB2, SCCPDH, SCN1A, SCN2A, SDAD1, SDF2, SDHD, SEC23IP, SEC24C, SEH1L, SELENOH, SELENOI, SERINC1, SERINC3, SERPINB6, SGK1, SH3BGRL2, SH3GL2, SH3GLB2, SHOC2, SIAE, SIGLEC8, SLC12A5, SLC16A14, SLC16A7, SLC25A11, SLC25A14, SLC25A17, SLC25A22, SLC25A3, SLC25A36, SLC25A4, SLC25A40, SLC25A46, SLC30A3, SLC30A9, SLC35D4, SLC39A3, SLC39A6, SLC44A5, SLC6A17, SLC71A1, SLC9A6, SLC9B2, SNAP91, SNAPC3, SNCA, SNRNP40, SNRPN, SNURF, SNX10, SNX30, SP100, SPAG6, SPATA13, SPIN1, SPRYD3, SPTAN1, SPTBN2, SRM, SRP68, SRP9, SRPRA, SRPRB, SRSF12, SRSF2, ST3GAL5, STAR, STARD3, STAT5A, STAU2, STEAP2, STMN3, STOML1, STOML2, STRADA, STRBP, STRIP2, STS, STUB1, STX1A, STX1B, STXBP1, STXBP5L, STYK1, SUCLA2, SUCLG1, SULF1, SUMO1, SUMO3, SUPT4H1, SUPV3L1, SUV39H1, SVOP, SYNGR1, SYNGR3, SYNJ1, SYNPO2, SYT13, TAB3, TAF9, TAF9B, TAFA1, TAX1BP1, TBC1D9, TCEAL7, TCP1, TCP11L1, TDRKH, TFAM, TFG, THOC5, TIMP2, TIPRL, TLK1, TLN2, TM9SF2, TM9SF3, TMBIM6, TMEM130, TMEM131, TMEM132D, TMEM167A, TMEM178B, TMEM18, TMEM205, TMEM237, TMEM33, TMEM35A, TMEM59, TMEM70, TMOD2, TMX4, TNFRSF25, TOMM70, TOP2B, TPGS2, TPH2, TPM3, TRAPPC2L, TRAPPC6B, TRAPPC9, TRIM36, TRIM37, TRMT9B, TRUB2, TSLIG3B, TSN, TSPAN3, TSPYL1, TSPYL4, TSPYL5, TTBK1, TTBK2, TTC1, TTC39B, TTC9, TTC9C, TUSC2, TXN2, TXNDC9, UAP1, UBE2D2, UBE2D3, UBE2F, UBE2G1, UBE2K, UBE2O, UBE2V1, UBE2V2, UBE3A, UBFD1, UBP1, UBQLN1, UBQLN2, UBXN11, UCHL1, UCK2, UGP2, UHMK1, UNC5D, UQCC1, UQCR10, UQCRC2, USP10, USP43, USP5, USP54, USP9X, VAPA, VASH1, VBP1, VCPIP1, VDAC1, VDAC2, VKORC1L1, VPS13A, VPS18, VPS26A, VPS26B, VPS35, VPS50, VSIG10L, VSNL1, VSTM2A, VSTM2L, VSTM5, WDCP, WDR47, WDR5, WDR7, WDR75, WSB2, WWP1, XPO7, XRCC6, YEATS2, YEATS4, YPEL5, YTHDF3, YWHAG, YWHAH, YWHAZ, ZBTB11, ZBTB4, ZC3H15, ZC3HC1, ZDHHC21, ZFAND1, ZFP69B, ZFYVE9, ZMAT2, ZNF142, ZNF214, ZNF248, ZNF25, ZNF385B, ZNF441, ZNF652, ZNF770, ZNG1B, ZXDC
